Paper: PMC4326953
Gene lists read by software from the paper's tables and supplementary files (Rummagene). Names were converted to human gene symbols, whatever the organism studied; row order is not kept.

Column: acel0013-0744.nxml--Gene
Caption: DNase I treatment (Qiagen). Total RNA was reverse-transcribed with Superscript III (Life Technologies) using **2**  Primer sequences for real-time RT–PCRSenseKLHL12FZD3PYGO2NCOA5HIF1AAREGCXCR4TCF7LEF1GATA3BCL2AXIN2TCF7L2TCF7L1MYCBCL2L1CCND1WNT3†WNT3A†WNT4†WNT5A†WNT5B†WNT6†WNT7A†WNT7B†WNT10A†WNT10B†Ubiquitous markersHPRT1GAPDHmHPRT†ACTB†
Genes (17): TCF7, LEF1, AREG, PYGO2, KLHL12, TCF7L1, TCF7L2, BCL2L1, BCL2, CXCR4, NCOA5, HIF1A, CCND1, MYC, GATA3, FZD3, AXIN2
